Paper: PMC11695344
Source: Rummagene, which extracts columns of genes from supplementary tables. Genes are given as human symbols even where the study used another organism, and not in the table's order.

Column: DataSheet5.pdf-0-ARHGDIB
Genes (9): ADGRF5, ANGPT2, CALD1, CCL21, CFD, FBLN1, MARCKS, SPARC, THY1

Column: DataSheet5.pdf-0-MYH9
Genes (9): ADAM12, CCL5, CD3D, DCN, GMFG, LOXL2, MYH11, STEAP4, TMSB10

Column: DataSheet5.pdf-0-NPC2
Genes (9): CCL19, CD52, CEBPB, FOS, MFAP4, MYL9, NREP, RGS16, RPS19

Column: DataSheet5.pdf-0-COL1A2
Genes (9): C1S, CD59, FTL, HLA-DRB1, IGFBP4, LGALS1, MGP, MT2A, SERF2

Column: DataSheet5.pdf-0-CXCL14
Genes (9): APOD, ARPC2, CFL1, DNAJA1, HLA-DRA, MARCKSL1, RGS5, S100A6, SH3BGRL3
